Paper: PMC11233135
Source: Rummagene, which extracts columns of genes from supplementary tables. Genes are given as human symbols even where the study used another organism, and not in the table's order.

Column: elife-92621-fig2-data3.xlsx-Feuil1-Name_BL
Genes (631): AAMP, AASS, ABCB8, ABCC10, ABCC2, ABCE1, ABCF3, ABHD12, ABHD16A, ABLIM3, ACAA2, ACACA, ACADM, ACO1, ACO2, ACP1, ACP3, ACSF2, ACSS2, ACSS3, ACTL6A, ADIPOR2, ADSL, ADSS2, AGL, AGPAT2, AHCY, AHCYL2, AIG1, AIMP2, AKIRIN2, AKT3, ALDH2, ALDH6A1, ALG11, ALG9, ANKMY2, ANO4, ANXA7, APBA1, AQP9, ARFGAP2, ARHGDIA, ARPC2, ARPC4, ARRB1, ASAP1, ASCC3, ASTL, ATP2B3, ATP2C1, ATP6V1B2, ATP6V1D, ATPAF1, BCAS3, BCAT1, BCHE, BCKDHA, BCS1L, BECN1, BEST3, BICDL2, BKGD, BLM, BRAF, BRAP, BTBD9, BUD13, BYSL, C1QBP, C9orf85, CA14, CABLES1, CACYBP, CALB1, CALR, CAMKK2, CAND1, CANT1, CAPN7, CASP7, CBR3, CBS, CCDC25, CCDC6, CDC27, CDC40, CDK5RAP3, CDO1, CEBPZ, CELA2A, CERS5, CHEK1, CHMP2B, CHORDC1, CHP1, CIRSR, CLINT1, CNNM2, CNPY4, COMMD4, COPB1, COPS5, COQ6, CPSF3, CREB3L2, CRHR1, CRISP3, CRYAB, CRYZ, CSTA, CSTB, CTBP1, CTCF, CTDSPL, CTH, CTRB1, CTSL, CUL1, CWC27, CYB561A3, CYB5A, CYP2J2, CYP2R1, CYP2W1, CYP4V2, DAB2, DAD1, DBR1, DCAF11, DCAF6, DCAF7, DCTD, DCXR, DDC, DDOST, DDR1, DDRGK1, DDX19B, DEPTOR, DERL1, DERL2, DHCR24, DHDH, DHRS1, DHRS11, DHTKD1, DHX33, DNAAF11, DNAJB4, DNAJC3, DNASE1L2, DPP3, DRD1, DRG1, DRG2, DUS3L, DYNC1LI2, DYNLL2, E2F3, EBNA1BP2, EBP, ECHS1, ECI2, EDEM2, EFHD1, EI24, EIF2AK3, EIF2B2, EIF2B3, EIF2B4, EIF3G, EIF4A2, EIF4E, EIF5B, EIF6, ELAC2, ELMO3, ELP2, EMC10, EMC7, EML1, ENDOU, ENDOV, ENOSF1, EPHX1, ERC2, ERGIC1, ERI1, ESRP2, ESRRB, ESS2, ESYT3, ETF1, ETFRF1, EXOC1, EXOSC10, FABP5, FAF2, FAH, FAM20A, FAM50A, FASN, FBP1, FBXL20, FKBP5, FLOT1, FOXQ1, FRG1, FTH1, FUCA1, FUT3, FUT7, G6PD, GABARAPL2, GAL3ST1, GALK1, GALNT7, GALT, GBA1, GBE1, GCK, GCLC, GCLM, GCSH, GDPD1, GET3, GGA1, GID4, GLB1L, GLB1L2, GLDC, GLIPR1, GLRX3, GLRX5, GLTP, GLUL, GNA11, GNAL, GNL3, GOLT1B, GORASP1, GPAA1, GPCPD1, GPX4, GRAMD1B, GRAMD2B, GRHL2, GRIK1, GSK3B, GSTM3, GSTP1, GSTZ1, GTF2F1, GTF2F2, GTPBP1, GYS2, HACL2, HDAC10, HDAC11, HDHD5, HGSNAT, HIBADH, HIP1, HIRA, HMGCS1, HPGDS, HS2ST1, HSDL2, HSPA4, HSPA4L, HTATSF1, IDH1, IDH3B, IDI1, INPP5A, INTS6L, IRF2BP2, IRS1, ISL1, ITPKB, JOSD1, KCNA2, KCNAB2, KCNMA1, KIF21A, KIF3B, KLF11, KLF3, KRTCAP2, LAMTOR1, LENG9, LGMN, LIG1, LIG4, LIPC, LITAF, LMNA, LRCH2, LRRC47, LSS, MACROH2A1, MAD2L2, MAGI1, MAN1A2, MAN2A1, MAN2B1, MAP3K4, MAPRE2, MCCC2, MCU, MEIS1, MFSD11, MICAL3, MIF, MINDY3, MITF, MMADHC, MOB3B, MOXD1, MPDU1, MRPL42, MSMO1, MTHFR, MTMR3, MTREX, MVB12B, MVK, NAA40, NAGLU, NAP1L1, NAPRT, NCBP1, NCOA7, NCS1, NDST1, NDUFA5, NDUFAB1, NDUFB8, NEDD8, NEIL1, NEMF, NEURL1B, NFIB, NFYB, NID2, NIPSNAP1, NLGN4X, NOM1, NOS1, NOVA1, NR1D1, NR1H3, NT5C3B, NTRK2, NUCB2, NUDC, NUDCD1, NUDT9, OPA1, OPLAH, ORMDL3, OSGEPL1, OXCT1, P2RX4, PAH, PAK3, PAN2, PANK1, PAOX, PARG, PARP2, PARP3, PAX5, PBDC1, PCCA, PCCB, PCNA, PDCL3, PEBP1, PFAS, PFKFB2, PGAP1, PHAF1, PHF2, PHGDH, PHYKPL, PIGK, PIGT, PKP4, PLA2G15, PLCL2, PLD4, PLPP1, PM20D2, PNKP, PNPLA6, PNPLA8, PNPO, POLQ, POLR1B, POLR2E, PON2, POR, PPAT, PPP1CB, PPP1CC, PPP1R2, PPP1R37, PPP1R9B, PPP2R5B, PPP4C, PPP6C, PRKACB, PRKAG2, PRKAR1A, PRKCA, PRKD3, PRKG1, PRORP, PRPF31, PRPF39, PRSS2, PSMA3, PSMA4, PSMA5, PSMB1, PSMB2, PSMB3, PSMB6, PSMD13, PSMD14, PSMD6, PSPH, PTRHD1, PUM1, PXDN, QSOX1, RAB43, RABAC1, RABGAP1, RAD23B, RAD51, RAE1, RANGAP1, RAPGEF2, RARG, RASA2, RBBP5, RBM8A, RC3H1, RDH13, RECQL5, REV1, RFC1, RHBDL2, RHCG, RHOBTB1, RHOT2, RILPL1, RIOK1, RIOK3, RNASEH1, RNF113A, RNF14, RNF146, RNF150, RNF157, RNF170, RNF19B, ROBO1, ROGDI, RORB, RORC, RPA1, RPN1, RPN2, RRAGD, RRM2, RTCA, RUVBL2, RXRA, SAR1A, SARAF, SBDS, SCAMP1, SCAP, SCPEP1, SDC2, SDE2, SDR16C5, SEC31A, SELENOF, SERHL2, SERPINB1, SF3A2, SF3A3, SFXN1, SFXN5, SGPL1, SGPP1, SHC3, SIAE, SIDT1, SKP1, SLC12A1, SLC15A1, SLC17A5, SLC1A3, SLC25A1, SLC25A27, SLC25A34, SLC25A46, SLC27A4, SLC2A4, SLC30A2, SLC33A1, SLC38A9, SLC39A14, SLC4A7, SLC6A2, SLC6A6, SLC75A1, SLC7A2, SLC7A4, SLC9B2, SLIT2, SMAD4, SMARCA5, SMARCC1, SMPD1, SMU1, SMURF2, SMYD5, SNAP29, SNRPG, SOX5, SPAST, SPHK1, SPINT3, SPIRE1, SPOPL, SPPL2A, SSBP4, SSR1, SSR2, STAM2, STAT5B, STT3A, STX17, STX18, SUB1, SUGT1, SUMO1, SUPT16H, SURF6, SVOP, TAGLN3, TBC1D22B, TBC1D24, TBCEL, TDO2, TESK2, TEX2, TFAP2A, TFIP11, TFPI, TGFBI, THNSL2, TIMM13, TIMM44, TK2, TM2D3, TM9SF4, TMCO1, TMED10, TMEM165, TMEM258, TMEM62, TMEM97, TNK2, TRAPPC12, TREH, TRHR, TRIP4, TRPA1, TSN, TSPO, TSPOAP1, TTLL12, TVP23B, TWF1, UBA1, UBA6, UBC, UBE2Z, UBL3, UGDH, UGP2, UNC13C, UNC45A, UROS, USP14, USP4, UXS1, VAMP3, VAV3, VMO1, VMP1, VPS11, VPS16, VPS28, VPS39, VPS51, VTA1, WASL, XPR1, XRCC1, XRCC5, XRCC6, YIPF1, YIPF6, YKT6, YME1L1, YPEL2, ZDHHC8, ZFAND6, ZFPL1, ZMAT2, ZNF622, ZNF706

Column: elife-92621-fig3-data3.xlsx-Data-Prefered_name
Genes (247): ABCB6, ACSBG1, ADGRG4, ADH1C, ADIPOR2, ALDH16A1, AMOT, AP3S1, ARHGAP27, ASF1A, ASTL, ATF2, ATP2B3, BANF1, BARD1, BCS1L, BRD2, BRWD1, BST1, C15orf40, C9orf78, CAMKK2, CAV1, CDC34, CELF3, CES4A, CHD7, CHDH, CHIT1, CHLSN, CHMP1A, CHMP2B, CHMP4B, CHRNA3, CKAP5, CLPTM1L, CNOT10, COA7, CPN2, CRYZ, CSMD3, CSTA, CTRL, CTSB, CTSL, CTSV, CUBN, CYP2J2, CYP3A4, CYP51A1, DDX49, DHRS11, DIAPH3, DIS3L2, DNAAF11, DNAJA1, DNAJC15, DNASE1L3, DPH3, DST, DUSP11, ECE1, ECI2, EDEM1, EDEM3, EIF1AD, EIF2B5, ENTPD1, EPG5, EPX, ERI1, ERI3, ETNPPL, F11, FABP7, FAM177A1, FASN, FHL2, FLT1, FRA10AC1, GABARAP, GABARAPL2, GALM, GCHFR, GOT2, GPN2, GTF2E1, GUF1, HAL, HPGDS, HPRT1, HSPB2, IGFALS, INTS9, IRF2BP2, JUND, KIAA0513, KLF5, KLKB1, KRI1, LACTB, LARS1, LENG9, LIG1, LIG4, LRPAP1, MACROH2A1, MAF1, MAP2K4, MAT1A, MECR, METTL1, MEX3C, MMAA, MMGT1, MPG, MRC1, MRC2, MRPL17, MT-ATP8, MT-CYB, NAPRT, NCKAP1, NDUFA11, NDUFA6, NHP2, NID2, NOL12, NOP53, NPR1, NUDT14, NVL, ODR4, OPN4, OSGEP, PANK1, PAPOLG, PAPSS2, PARD3, PARG, PARP2, PARP3, PBRM1, PCK1, PCNA, PDIA4, PDPR, PEX19, PHKG2, PIF1, PIP4P1, PITPNA, PLD3, PLIN5, PNKP, PNLIPRP1, POLB, POLR1C, POLR1F, POLR2C, POLR2J, POLR2K, PPP1R11, PPP1R12A, PPP1R37, PPT2, PRDM4, PRDX1, PRKD1, PROC, PRSS55, PTRH2, PXDN, QPCT, RAB11FIP3, RAD51, RAP2C, RAPSN, RBKS, RBM17, RIOK3, RMND1, RMND5B, RPA3, RPL13, RPL18, RPL21, RPL35, RPL37, RPRD2, RPS18, RPS25, RPS6, RPS8, RPTN, RRM2, RTF2, SAP30L, SERPINB9, SF3B6, SLC25A1, SLC25A12, SLC39A12, SOD1, SORL1, SPARC, SPART, SQSTM1, SRM, SRSF1, SSBP1, STRIP1, TAF1, TDO2, TDRD1, TEX2, TFAP2A, TGFBRAP1, TK2, TLL1, TLL2, TMEM184B, TMEM63B, TMPRSS11F, TMPRSS9, TMX2, TOP3B, TPH1, TRIM71, TRPT1, TRRAP, TTN, TXN, UBA52, UGT8, UNC79, USP9X, VAMP4, VWA5A, WIPI2, WSCD2, XRCC1, XRCC5, XRCC6, ZFAND2B, ZMYND8, ZUP1

Column: elife-92621-supp5.pdf-0-term_name
Genes (80): APEX1, APEX2, ATR, BLM, BRIP1, CCNH, CDK7, CUL4A, DCLRE1C, DDB1, ERCC1, ERCC2, ERCC3, ERCC4, ERCC5, ERCC6, FAN1, FANCM, FEN1, GTF2H1, GTF2H2, GTF2H3, GTF2H4, GTF2H5, HES1, HMGB1, LIG1, LIG4, MLH1, MLH3, MNAT1, MPG, MRE11, MSH2, MUS81, NEIL1, OGG1, PARP1, PARP2, PARP3, PARP4, PCNA, POLB, POLD1, POLD2, POLD3, POLD4, POLE, POLE2, POLE4, POLH, POLK, POLL, PRKDC, RAD23A, RAD23B, RAD50, RAD51, RAD54B, RAD54L, REV1, REV3L, RFC1, RFC4, RFC5, RMI1, RPA1, RPA2, RPA3, SLX4, SSBP1, TOP3A, TOP3B, TOPBP1, UNG, XPA, XPC, XRCC1, XRCC5, XRCC6

Column: elife-92621-supp5.pdf-0-Non-homologous_end-joining_Fanconi_anemia_pathway
Genes (16): ATR, BRIP1, DCLRE1C, ERCC1, ERCC4, FAN1, FANCM, FEN1, MUS81, POLH, PRKDC, RMI1, RPA1, RPA2, SLX4, TOP3B

Column: elife-92621-supp5.pdf-0-Unnamed_0
Genes (19): ATR, BLM, BRIP1, ERCC4, FANCM, HES1, MLH1, MUS81, POLH, POLK, RAD51, REV1, REV3L, RMI1, RPA2, RPA3, SLX4, TOP3A, TOP3B
